Paper: PMC5338254
Gene lists read by software from the paper's tables and supplementary files (Rummagene). Names were converted to human gene symbols, whatever the organism studied; row order is not kept.

Column: srep43934-s1.docx-0-Table_S1_Differentially_expressed_genes_and_their_fold_changes_under_different_substrate_stiffnesses
Caption: Supplementary Information
Genes (201): ABCC2 ABCG2 ACVR1C ADGRF3 AMOTL2 ANGPT4 ANGPTL6 APOA2 AREG ARHGAP17 ARID1B ATP2C1 ATP4B BEST2 C1QTNF8 CAPNS2 CATSPER4 CCDC80 CCNJ CCNYL1 CD22 CD3D CD8B CDX1 CILP CIMAP1A CIMAP1B COLEC10 CPA6 CPNE4 CREBL2 CRIPTO3 CUL2 CXCL13 CYP19A1 DAPL1 DAZAP2 DCT DDOST DEFB119 DENR DHRS7C DHTKD1 DLEU7 DNAH8 DPYSL5 DUSP23 DUX5 ECH1 EFR3A EPB41L3 ERVW-1 F2 FAM110C FAM53C FCGBP FES FGF20 FGF3 FMO1 FRG2B FSCN2 GABRR1 GAGE2B GALNT13 GARIN1A GFUS GIMAP8 GJA8 GLYATL2 GNAT2 H1-7 H2BW1 HP1BP3 ICOSLG IL16 INSM2 ISM2 KAT6B KCNIP4 KCNK10 KIF21B KLRC4 KRTAP10-9 KRTAP20-3 KRTAP5-11 LCT LGI2 LMAN2 LTC4S LYPD4 MAGEB2 MBTPS2 MCL1 MEIG1 MGAT2 MPPED1 MRGPRX3 MRPS18A MYH6 MYOM1 N4BP2L1 NAB1 NR1I2 NRAP NSUN3 NTF3 NTSR1 NUDT12 NUDT16 NUDT8 NXT1 OAT OLR1 OR14J1 OR2AK2 OR4F21 OR52D1 OR7G2 OR8K3 OTC OVGP1 PAN3 PCDHB4 PCP2 PDE10A PECAM1 PEPD PEX1 PFKFB2 PFN3 PHC1 PIP4K2A PLCB1 PLCH1 PPAN-P2RY11 PPIAL4G PRB3 PRKAA2 PRR3 PRRC2C RAB33A RACK1 RARS1 RBL2 RGS2 RGS5 RNF152 RPH3A SBK2 SDR9C7 SHQ1 SINHCAF SLC13A5 SLC15A2 SLC22A12 SLC25A34 SLC7A10 SNX31 SORCS1 SORL1 SPART SRR TAB3 TAS2R38 TENT5D TG THBS3 THRSP TLCD3B TLR1 TMSB4X TMTC1 TNFRSF8 TRABD TRAF3 TREX2 TRIM71 USP28 WAPL WASHC4 WDR72 WNK3 XAGE2 XIAP YBX2 ZAP70 ZC3H11A ZDHHC11 ZIC1 ZNF154 ZNF281 ZNF354A ZNF367 ZNF548 ZNF596 ZNF615 ZNF644 ZNF771 ZNF808 ZSCAN18

Column: srep43934-s1.docx-1-Abbreviation
Caption: Supplementary Information
Genes (9): DMRT1 EGR1 FOXA2 HNF4A NUCKS1 RELA TCF3 WT1 YAP1
